Gene lists read by software from the paper's tables and supplementary files (Rummagene). Names were converted to human gene symbols, whatever the organism studied; row order is not kept.

Genes (9): ACO1, IDH1, MGST2, NAMPT, NNMT, PGD, PYGB, SCD, TPI1
Column: v1.xml-Table_2-Related_Metabolic_Pathways

Paper: PMC5920713
